Paper: PMC13572353
Source: Rummagene, which extracts columns of genes from supplementary tables. Genes are given as human symbols even where the study used another organism, and not in the table's order.

Column: 12672_2026_5201_MOESM1_ESM.docx-1-Gene
Genes (71): AADAC, ADAM12, ADAMTS9, ANTXR1, BCAT1, BGN, BICC1, C1S, C5AR1, CD93, CDH11, COL10A1, COL1A1, COL1A2, COL3A1, COL5A2, COL8A1, COMP, CPVL, CPXM1, CRISPLD1, CST2, CTHRC1, CTSK, ENPEP, FAP, FBN1, FKBP10, FMO1, FN1, FNDC1, GPNMB, GPX8, GSTA1, HMCN1, IGFBP7, KCNJ15, LOX, LUM, MAP7D2, MFAP2, NID2, NNMT, NOX4, OLFML2B, PDE4B, PDGFD, PDGFRB, PDPN, PI15, PLXDC2, PLXNC1, PRRX1, PSAPL1, PXDN, RNASE1, SELE, SELL, SERPINE1, SERPINF1, SFRP4, SLC5A5, SPARC, SPINK2, SRPX2, STC1, THY1, TNFAIP2, TTR, VCAN, VEGFC
